Paper: PMC8641086
Source: Rummagene, which extracts columns of genes from supplementary tables. Genes are given as human symbols even where the study used another organism, and not in the table's order.

Column: SCT3-10-1637-s007.docx-0-gene1
Caption: ID proteins, especially ID1 and ID3, as the most abundant significantly upregulated genes (Table **S1**)  Table S1 Upregulated gene expression of skin fibroblasts following wounding in vitro  Click here for additional data file
Genes (25): ADRA2C KCNF1 VAT1L CDCA7 ID1 ACTC1 SYNPO2L INSYN2B ID3 KISS1 ATOH8 GJA5 KRT81 ADGRG6 KRT18 LAMC2 OLR1 EPHB1 KANK4 SAMD11 DLX3 FGFR3 NOG SLC24A3 PODXL
